Paper: PMC9530711
Source: Rummagene, which extracts columns of genes from supplementary tables. Genes are given as human symbols even where the study used another organism, and not in the table's order.

Column: fbioe-10-976499.nxml--Gen_name
Caption: Differential expressed proteinMYH9APARCACTN1CALMBASP1KIF12CDH13EPB41L2
Genes (6): ACTN1 BASP1 CDH13 EPB41L2 KIF12 MYH9
